Paper: PMC9977998 (part 2 of 3)
Source: Rummagene, which extracts columns of genes from supplementary tables. Genes are given as human symbols even where the study used another organism, and not in the table's order.

Column: Table_1.xlsx-P_USvA_1_3-Gene
Caption: Bicellular_MAIT  Click here for additional data file
Genes (861): AAK1, AARS1, ABCE1, ABHD12, ACBD3, ACP1, ACTL6A, ACTR3, ADI1, ADO, ADPGK, AGFG1, AHSA1, AIMP1, AK2, AKAP8, AKT2, ALDH18A1, ALDOA, ALYREF, ANKHD1, ANKLE2, ANP32A, ANXA2, ANXA4, ANXA6, API5, APLP2, APOBEC3G, APOL2, APOL3, ARCN1, ARF4, ARF5, ARF6, ARFGAP2, ARFGEF2, ARHGAP17, ARHGAP25, ARHGDIA, ARHGDIB, ARHGEF6, ARL6IP5, ARMCX3, ARPC2, ARPC4, ARPC5, ASMTL, ASNS, ATAD1, ATAD2, ATG3, ATIC, ATP1A1, ATP2A2, ATP5F1A, ATP6V1C1, ATP6V1F, ATXN10, ATXN2L, BAZ1A, BAZ1B, BCAP31, BCLAF1, BID, BUB3, BYSL, BZW1, C11orf58, CAAP1, CALM2, CALR, CAMK2D, CAND1, CANX, CAP1, CAPRIN1, CBFB, CBLB, CBX3, CCAR2, CCDC22, CCDC6, CCNB1, CCT2, CCT3, CCT6A, CCT8, CD2, CD2BP2, CD3D, CD44, CD48, CD58, CD6, CD69, CDC37, CDC42, CDC73, CDK1, CDK5RAP3, CDK9, CDKN1B, CDKN2AIP, CDV3, CELF2, CFL1, CGAS, CHCHD2, CHID1, CHMP2A, CHMP4B, CHMP5, CHORDC1, CHTOP, CIRBP, CLEC11A, CLPTM1, CNBP, CNDP2, CNKSR3, COA7, COMMD3-BMI1, COPB1, COPZ1, CORO1C, COX17, CPEB4, CPNE1, CPSF6, CPSF7, CRKL, CS, CSDE1, CSNK1D, CSNK2A2, CSNK2B, CSRP1, CST7, CSTF1, CTDP1, CTNNA1, CTSS, CTSZ, CUL4A, CUL4B, CYC1, DARS1, DAZAP1, DBN1, DCAF13, DCAF7, DDB1, DDX10, DDX21, DDX24, DDX27, DDX39A, DDX3X, DDX3Y, DDX41, DDX6, DDX60, DERA, DHX15, DHX29, DHX30, DHX9, DNAJA1, DNAJA2, DNAJA3, DNAJB1, DNAJB12, DNAJB6, DNAJB9, DNAJC10, DNAJC13, DNAJC9, DNM2, DOCK2, DOCK8, DPM1, DPP7, DRG1, DTX3L, DUT, DYNC1I2, DYNLRB1, ECD, EEF1A1, EEF1D, EEF1G, EEF2, EFHD2, EFL1, EGLN1, EHD4, EIF1AX, EIF2AK2, EIF2S1, EIF2S2, EIF2S3, EIF3C, EIF3D, EIF3F, EIF3G, EIF3I, EIF3J, EIF4A1, EIF4A2, EIF4EBP2, EIF4G2, EIF4H, EIF5, EIF6, ELAVL1, ELF1, ELOB, ELOC, ELP1, EML4, ENO1, ERAP2, ERH, ERP44, ESF1, ETF1, ETFB, EXOSC7, FADS2, FARSA, FBL, FDPS, FEN1, FKBP11, FKBP1A, FKBP2, FLI1, FNBP1, FNDC3A, FOSL2, FUBP1, FUNDC2, FUS, G3BP1, G3BP2, GAK, GAPDH, GART, GBP1, GBP2, GBP4, GBP5, GCN1, GCOM1, GDI2, GEMIN4, GGH, GLO1, GLS, GLUD1, GMPPA, GNB1, GNL3, GNS, GOLGA3, GOLGB1, GOLPH3, GOLPH3L, GORASP2, GPKOW, GPR183, GRSF1, GSKIP, GSR, GSTO1, GTF2B, GTF2I, GTF3C1, H1-10, H2AC4, H2AZ1, HADHA, HARS1, HCCS, HCLS1, HDHD5, HDLBP, HEXIM1, HGS, HLA-A, HLA-B, HMG20A, HMGCS1, HNRNPA0, HNRNPA1, HNRNPA2B1, HNRNPA3, HNRNPD, HNRNPDL, HNRNPF, HNRNPH3, HNRNPK, HNRNPL, HNRNPM, HNRNPR, HNRNPU, HOOK3, HPRT1, HSP90AA1, HSP90AB1, HSPA4, HSPA5, HSPA8, HSPA9, HSPB1, HSPD1, HSPE1, HSPH1, IARS1, IDH2, IFI16, IFI44, IFI44L, IFIH1, IFIT1, IFIT3, IFIT5, IGBP1, IGF2BP1, IKZF3, IL4I1, ILF2, ILF3, IMPA1, IMPDH2, IPO7, IREB2, IRF2BP2, IRF4, IRF9, ISG15, ISG20L2, IST1, JOSD1, JUNB, JUND, KARS1, KDM3B, KGD4, KHSRP, KIF2C, KIF4A, KLC2, KPNA1, KPNA2, KPNA4, KPNA6, KRR1, LARP1, LARP4, LASP1, LAT2, LCP1, LCP2, LDHA, LDHB, LETM1, LGALS8, LPCAT1, LPCAT2, LRRFIP1, LSM3, LUC7L2, LUC7L3, M6PR, MACO1, MAGOHB, MAP2K1, MAP2K3, MAPKAPK2, MAPRE1, MAPRE2, MAT2A, MBOAT7, MCM5, MCTS1, MDH1, METTL16, MFF, MGAT1, MIA3, MICAL1, MIER3, MIF, MOB3A, MORF4L2, MRC2, MRPL44, MRPS7, MRTO4, MSN, MTA2, MTHFD1L, MTMR6, MTPN, MX1, MX2, MYD88, MYDGF, MYL12A, MYL6, MYO6, N4BP1, NAA50, NAB2, NACA, NAF1, NAPA, NARS1, NASP, NAT10, NCBP2, NCBP3, NCK1, NCKAP1L, NDUFV2, NEDD8-MDP1, NEMF, NFKB1, NFKB2, NFKBIB, NME1, NOP2, NOP56, NOP58, NPLOC4, NPM1, NR3C1, NR4A3, NSA2, NUCB1, NUCLEOLIN, NUDC, NUDCD2, NUDT21, NUFIP2, NUMB, NUP54, NVL, OAS2, OASL, OGA, OGFR, ORMDL2, OSBPL11, OSBPL3, P3H1, P4HB, PA2G4, PAF1, PAK2, PARK7, PARP1, PARP14, PARP9, PBXIP1, PCBP1, PCMT1, PCNP, PCYT1A, PDAP1, PDCD4, PDCD6, PDIA3, PDIA5, PDIA6, PDP1, PDS5A, PDXDC1, PEDS1-UBE2V1, PEPD, PFDN6, PFKL, PFN1, PGAM1, PGD, PGK1, PGM2, PHACTR2, PHB2, PHF3, PHPT1, PIKFYVE, PKM, PLAA, PLBD2, PLEK, PLEKHA1, PLK1, PLPBP, PML, PMPCB, PNO1, POGZ, POLR1F, POLR2A, POLR2H, POM121C, PPAT, PPCS, PPIA, PPIB, PPP1CC, PPP1R10, PPP2R1A, PPP6R3, PRDX1, PRDX6, PREB, PREPL, PRKAR2A, PRMT1, PRNP, PRPF19, PRPF31, PRPF38A, PRPF38B, PRPF4, PRPF40A, PRPF6, PRPS1, PRRC1, PSMA2, PSMA3, PSMA7, PSMB8, PSMC2, PSMD13, PSMD3, PSMD9, PSME1, PSME2, PSME3, PSPC1, PTPN22, PTPRC, PTRH2, PUF60, QARS1, QRICH1, RAB10, RAB14, RAB18, RAB1A, RAB21, RAB2A, RAB35, RAB5C, RAB7A, RAB8A, RAB8B, RAB9A, RABGEF1, RAC1, RACK1, RAD23B, RAF1, RALY, RAN, RANBP3, RANGAP1, RAP1A, RAPGEF6, RASA3, RASSF5, RBBP4, RBBP5, RBBP7, RBM14, RBM15, RBM17, RBM25, RBM26, RBM3, RBM39, RBM4, RBM8A, RBMX, RBPJ, RCC2, REEP5, REL, RELA, RER1, RFC3, RGCC, RHOG, RHOH, RIC1, RIOK1, RNASEH2C, RNF20, RNF7, RNMT, ROMO1, RORC, RPL10A, RPL14, RPL26, RPL27, RPL3, RPL30, RPL36A, RPLP0, RPLP2, RPN2, RPS14, RPS16, RPS19, RPS2, RPS21, RPS25, RPS26, RPS27A, RPS28, RPSA, RRP12, RRS1, RSL24D1, RTF2, RUNX3, RUVBL2, SAFB, SAFB2, SAMSN1, SAR1A, SATB1, SBDS, SCAF1, SCAF4, SCAF8, SDCBP, SDF2L1, SDHB, SEC22B, SEC23IP, SEC24A, SEC24B, SEC61B, SEPTIN11, SEPTIN2, SEPTIN9, SERPINB9, SET, SF1, SF3A3, SF3B2, SF3B3, SF3B4, SF3B5, SF3B6, SFPQ, SFT2D2, SGTA, SH2D2A, SH3GL1, SKP1, SLC16A3, SLC25A3, SLC25A5, SLC2A1, SLC7A5, SLU7, SMAP1, SMAP2, SMARCA5, SMARCC1, SMARCD2, SMC1A, SMC4, SMCHD1, SNAP23, SND1, SNRNP40, SNRPB, SNRPD3, SNRPF, SNU13, SNW1, SNX9, SOD2, SP110, SPARC, SPCS3, SPTY2D1, SREK1, SRI, SRM, SRP14, SRP19, SRP72, SRP9, SRPRA, SRPRB, SRSF1, SRSF5, SRSF9, SSBP1, SSR3, SSR4, SSU72, ST13, STAG2, STAM, STAT1, STAT4, STAT5B, STAU2, STIP1, STK26, STK3, STK4, STOML2, STRBP, STRN, STT3A, SUB1, SUMO1, SUMO2, SUN2, SUPT16H, SUPT5H, SYNCRIP, TAF7, TAGAP, TAGLN2, TANK, TAP1, TAP2, TAPBP, TARS1, TBK1, TBL1XR1, TBX21, TCEA1, TCERG1, TCP1, TERF2IP, TFAM, TFIP11, TFRC, THRAP3, TIFA, TIGAR, TIMM13, TIMM23, TIMM44, TIMM9, TKT, TM9SF2, TM9SF3, TMBIM6, TMED10, TMED3, TMX2, TMX3, TNFAIP2, TNFAIP3, TNFAIP8, TNIP1, TNPO1, TNPO2, TOMM22, TOMM34, TOMM40, TOMM70, TOP1, TOP2A, TOR1AIP1, TPI1, TPM3, TPM4, TRAF6, TRIM21, TRIM22, TRIM38, TRIM56, TRIP12, TRMT10C, TRMT112, TSFM, TSG101, TSNAX, TTC1, TTC39C, TUBA4A, TUBB, TUBB4B, TUBGCP2, TUT1, TWF2, TXLNA, TXNDC12, TXNL1, TXNRD1, TYMS, UBA1, UBAP2L, UBE2I, UBE2K, UBE2L6, UBE2N, UBE2R2, UBE2V2, UBXN4, UFD1, UFL1, UGP2, UPF1, UPF2, UQCR10, UQCRC1, USO1, USP19, USP9X, UTP14A, UTP18, UTRN, VAPA, VBP1, VDAC1, VDAC2, VIM, WAC, WTAP, XAB2, XRCC5, XRCC6, XRN1, XRN2, YARS1, YBX1, YKT6, YTHDF2, YWHAB, YWHAH, YWHAQ, YWHAZ, YY1, ZBTB1, ZC3H13, ZC3HAV1, ZFP36L1, ZFR, ZGPAT, ZNF22, ZNF384, ZNF593, ZNF787, ZNFX1

Column: Table_1.xlsx-Diff_USvA_1-Gene
Caption: Bicellular_MAIT  Click here for additional data file
Genes (683): AARS1, ABCE1, ABHD12, ACBD3, ACP1, ACTL6A, ACTR3, ADI1, ADO, ADPGK, AGFG1, AHSA1, AIMP1, AK2, AKAP8, AKT2, ALDH18A1, ALDOA, ALYREF, ANKHD1, ANXA6, API5, APLP2, APOBEC3G, APOL2, APOL3, ARCN1, ARF5, ARF6, ARFGAP2, ARFGEF2, ARHGAP25, ARHGDIA, ARHGEF6, ARMCX3, ARPC2, ARPC5, ATAD1, ATAD2, ATIC, ATP1A1, ATP2A2, ATP6V1C1, ATP6V1F, ATXN10, ATXN2L, BAZ1A, BAZ1B, BCAP31, BCLAF1, BYSL, BZW1, CAAP1, CALM2, CALR, CAMK2D, CAND1, CANX, CAP1, CAPRIN1, CBLB, CCAR2, CCDC22, CCDC6, CCNB1, CCT2, CCT3, CCT6A, CCT8, CD2, CD2BP2, CD3D, CD44, CD48, CD58, CD6, CD69, CDC73, CDK9, CDKN1B, CDKN2AIP, CDV3, CELF2, CFL1, CGAS, CHCHD2, CHID1, CHMP4B, CHMP5, CLEC11A, CLPTM1, CNDP2, CNKSR3, COA7, COPB1, COPZ1, CORO1C, COX17, CPEB4, CPSF6, CPSF7, CS, CSDE1, CSNK1D, CSNK2A2, CSNK2B, CSTF1, CTDP1, CTNNA1, CTSS, CTSZ, CUL4A, CUL4B, DARS1, DAZAP1, DBN1, DCAF13, DCAF7, DDB1, DDX24, DDX3X, DDX3Y, DDX41, DDX6, DERA, DHX15, DHX29, DHX30, DHX9, DNAJA1, DNAJA2, DNAJA3, DNAJB1, DNAJB12, DNAJB9, DNAJC10, DNAJC13, DNAJC9, DNM2, DOCK8, DPM1, DPP7, DRG1, DTX3L, DYNC1I2, ECD, EEF1A1, EEF1D, EEF1G, EEF2, EFHD2, EFL1, EGLN1, EHD4, EIF1AX, EIF2AK2, EIF2S1, EIF2S2, EIF2S3, EIF3C, EIF3D, EIF3F, EIF3G, EIF3I, EIF3J, EIF4A1, EIF4A2, EIF4EBP2, EIF4H, EIF6, ELAVL1, ELOB, ELOC, ELP1, EML4, ENO1, ERAP2, ERH, ERP44, ESF1, ETF1, EXOSC7, FARSA, FBL, FDPS, FEN1, FKBP11, FKBP1A, FKBP2, FNDC3A, FOSL2, FUBP1, FUNDC2, FUS, G3BP1, G3BP2, GAK, GAPDH, GART, GBP1, GBP2, GBP4, GBP5, GCN1, GDI2, GEMIN4, GGH, GLS, GMPPA, GNL3, GNS, GOLGA3, GOLPH3, GOLPH3L, GORASP2, GPKOW, GPR183, GRSF1, GSKIP, GSR, GSTO1, GTF2B, GTF2I, GTF3C1, H1-10, H2AZ1, HADHA, HARS1, HCCS, HDHD5, HDLBP, HEXIM1, HGS, HLA-A, HLA-B, HMGCS1, HNRNPA0, HNRNPA1, HNRNPA2B1, HNRNPA3, HNRNPD, HNRNPDL, HNRNPK, HNRNPM, HNRNPR, HNRNPU, HOOK3, HPRT1, HSP90AA1, HSP90AB1, HSPA4, HSPA5, HSPA8, HSPA9, HSPD1, HSPE1, HSPH1, IARS1, IDH2, IFI16, IFI44, IFI44L, IFIH1, IFIT1, IFIT3, IFIT5, IGBP1, IKZF3, IL4I1, ILF2, ILF3, IMPA1, IMPDH2, IPO7, IREB2, IRF2BP2, IRF4, IRF9, ISG15, ISG20L2, JOSD1, JUND, KARS1, KDM3B, KGD4, KHSRP, KIF2C, KIF4A, KLC2, KPNA1, KPNA2, KPNA4, KPNA6, KRR1, LARP1, LARP4, LAT2, LCP1, LDHA, LETM1, LGALS8, LPCAT1, LPCAT2, LRRFIP1, LSM3, LUC7L2, LUC7L3, M6PR, MACO1, MAGOHB, MAP2K3, MAPRE1, MAPRE2, MAT2A, MBOAT7, MCM5, MCTS1, MDH1, METTL16, MFF, MIER3, MIF, MOB3A, MORF4L2, MRC2, MRPL44, MRTO4, MSN, MTHFD1L, MTMR6, MX1, MX2, MYD88, MYDGF, MYO6, NAA50, NAB2, NACA, NAF1, NARS1, NASP, NAT10, NCBP2, NCKAP1L, NDUFV2, NEDD8-MDP1, NEMF, NFKB1, NFKB2, NFKBIB, NME1, NOP2, NOP56, NOP58, NPLOC4, NPM1, NR3C1, NR4A3, NSA2, NUCB1, NUCLEOLIN, NUDC, NUDCD2, NUDT21, NUFIP2, NUP54, OAS2, OASL, ORMDL2, OSBPL11, OSBPL3, P4HB, PA2G4, PAF1, PARK7, PARP1, PCBP1, PCMT1, PCNP, PCYT1A, PDAP1, PDIA3, PDIA5, PDIA6, PDP1, PDS5A, PDXDC1, PFDN6, PFKL, PGAM1, PGD, PGK1, PGM2, PHACTR2, PHB2, PHF3, PIKFYVE, PKM, PLAA, PLBD2, PLEK, PLEKHA1, PLK1, PML, PNO1, POGZ, POLR1F, POLR2H, POM121C, PPAT, PPCS, PPIA, PPIB, PPP1R10, PPP2R1A, PPP6R3, PRDX1, PRDX6, PREB, PRKAR2A, PRMT1, PRNP, PRPF19, PRPF31, PRPF38A, PRPF38B, PRPF4, PRPF40A, PRPF6, PRRC1, PSMA2, PSMA3, PSMA7, PSMB8, PSMD13, PSMD9, PSME2, PSME3, PTPN22, PTPRC, PTRH2, PUF60, QARS1, RAB10, RAB14, RAB18, RAB1A, RAB2A, RAB35, RAB7A, RAB8A, RAB8B, RAB9A, RABGEF1, RACK1, RAD23B, RALY, RAN, RANBP3, RANGAP1, RAP1A, RAPGEF6, RASSF5, RBBP4, RBM14, RBM15, RBM17, RBM25, RBM26, RBM3, RBM39, RBM4, RBM8A, RBMX, RBPJ, RCC2, REL, RER1, RFC3, RGCC, RHOG, RHOH, RIC1, RIOK1, RNASEH2C, RNF7, RNMT, ROMO1, RPL14, RPL26, RPL27, RPL30, RPLP0, RPLP2, RPS16, RPS19, RPS21, RPS25, RPS26, RPS27A, RPS28, RPSA, RRP12, RRS1, RSL24D1, RTF2, RUNX3, SAFB, SAFB2, SAMSN1, SAR1A, SATB1, SBDS, SCAF1, SCAF4, SCAF8, SDCBP, SDF2L1, SDHB, SEC22B, SEC23IP, SEC24A, SEC24B, SEC61B, SERPINB9, SET, SF1, SF3A3, SF3B3, SF3B4, SF3B5, SF3B6, SFPQ, SH2D2A, SH3GL1, SKP1, SLC16A3, SLC25A3, SLC25A5, SLC2A1, SLC7A5, SMAP1, SMAP2, SMARCD2, SMC1A, SMC4, SMCHD1, SND1, SNRNP40, SNRPB, SNRPF, SNW1, SNX9, SP110, SPARC, SPCS3, SPTY2D1, SREK1, SRM, SRP14, SRP19, SRP72, SRP9, SRPRA, SRPRB, SRSF1, SRSF5, SRSF9, SSR3, SSR4, ST13, STAG2, STAM, STAT4, STAU2, STIP1, STK3, STK4, STOML2, STRBP, STRN, STT3A, SUB1, SUMO2, SUPT16H, SUPT5H, SYNCRIP, TAF7, TAGAP, TANK, TAP1, TAP2, TARS1, TBK1, TBL1XR1, TBX21, TCERG1, TCP1, TERF2IP, TFAM, TFIP11, TFRC, THRAP3, TIFA, TIGAR, TIMM13, TIMM23, TIMM44, TIMM9, TKT, TM9SF2, TM9SF3, TMBIM6, TMED10, TMED3, TNFAIP2, TNFAIP8, TNIP1, TNPO1, TNPO2, TOMM34, TOMM40, TOMM70, TOP1, TOP2A, TPI1, TRAF6, TRIM21, TRIM22, TRIM56, TRIP12, TRMT10C, TRMT112, TSFM, TTC1, TUBA4A, TUBB4B, TUBGCP2, TUT1, TWF2, TXNDC12, TXNL1, TXNRD1, TYMS, UBAP2L, UBE2L6, UBE2N, UBE2R2, UBE2V2, UBXN4, UFD1, UFL1, UGP2, UPF1, UQCR10, UQCRC1, USP19, USP9X, UTP18, VAPA, VBP1, VDAC1, VDAC2, VIM, XAB2, XRCC5, XRCC6, XRN1, XRN2, YARS1, YBX1, YKT6, YTHDF2, YWHAH, ZC3H13, ZC3HAV1, ZFP36L1, ZFR, ZGPAT, ZNF22, ZNF593, ZNF787, ZNFX1

Column: Table_1.xlsx-Diff_USvA_1_high_confident-Gene
Caption: Bicellular_MAIT  Click here for additional data file
Genes (513): AARS1, ABCE1, ACBD3, ACP1, ACTL6A, ACTR3, ADI1, ADO, AGFG1, AHSA1, AIMP1, AK2, ALYREF, ANKHD1, ANXA6, API5, APLP2, APOBEC3G, ARCN1, ARF5, ARF6, ARFGAP2, ARFGEF2, ARHGAP25, ARHGDIA, ARHGEF6, ARMCX3, ARPC5, ATAD1, ATAD2, ATIC, ATP2A2, ATP6V1C1, ATP6V1F, ATXN10, ATXN2L, BAZ1A, BAZ1B, BCAP31, BCLAF1, BYSL, BZW1, CAAP1, CALM2, CALR, CAND1, CANX, CAP1, CAPRIN1, CBLB, CCAR2, CCDC22, CCDC6, CCNB1, CCT2, CCT3, CCT8, CD2, CD2BP2, CD3D, CD44, CD48, CD58, CD6, CD69, CDK9, CDKN1B, CDKN2AIP, CFL1, CGAS, CHMP4B, CHMP5, CLEC11A, CNDP2, CNKSR3, COA7, COPB1, CORO1C, CPEB4, CPSF6, CS, CSDE1, CSNK1D, CSNK2B, CSTF1, CTDP1, CTNNA1, CTSS, CUL4B, DARS1, DAZAP1, DBN1, DCAF7, DDB1, DDX24, DDX3X, DDX3Y, DERA, DHX15, DHX29, DHX30, DNAJA1, DNAJA2, DNAJA3, DNAJB1, DNAJB12, DNAJC10, DNAJC13, DNAJC9, DNM2, DPM1, DRG1, DTX3L, DYNC1I2, EEF1A1, EEF1D, EEF1G, EEF2, EFHD2, EFL1, EHD4, EIF2AK2, EIF2S3, EIF3C, EIF3F, EIF3G, EIF3J, EIF4A1, EIF4A2, EIF4EBP2, EIF6, ELAVL1, ELOB, ELP1, EML4, ERAP2, ERP44, ESF1, ETF1, EXOSC7, FARSA, FDPS, FKBP11, FKBP1A, FKBP2, FNDC3A, FOSL2, FUBP1, FUNDC2, G3BP1, G3BP2, GAK, GBP2, GBP4, GBP5, GCN1, GDI2, GEMIN4, GGH, GLS, GMPPA, GNS, GOLGA3, GOLPH3, GOLPH3L, GORASP2, GPR183, GRSF1, GSKIP, GSR, GSTO1, GTF2I, GTF3C1, H2AZ1, HARS1, HDHD5, HDLBP, HEXIM1, HGS, HLA-A, HLA-B, HMGCS1, HNRNPA0, HNRNPA1, HNRNPA2B1, HNRNPD, HNRNPDL, HNRNPK, HNRNPM, HNRNPR, HNRNPU, HOOK3, HPRT1, HSP90AA1, HSP90AB1, HSPA4, HSPA9, HSPD1, HSPE1, HSPH1, IARS1, IDH2, IFI16, IFI44, IFIH1, IFIT3, IL4I1, ILF2, IMPA1, IPO7, IRF2BP2, IRF9, ISG15, ISG20L2, JOSD1, JUND, KGD4, KHSRP, KIF2C, KLC2, KPNA1, KPNA2, KPNA6, KRR1, LARP1, LARP4, LDHA, LPCAT1, LPCAT2, LRRFIP1, LSM3, LUC7L2, LUC7L3, MACO1, MAGOHB, MAP2K3, MAPRE2, MAT2A, MCM5, MCTS1, MDH1, METTL16, MFF, MIER3, MIF, MOB3A, MORF4L2, MRC2, MRPL44, MRTO4, MSN, MTHFD1L, MX1, MYD88, MYDGF, NAA50, NAB2, NACA, NAF1, NARS1, NASP, NAT10, NEDD8-MDP1, NEMF, NFKB1, NFKB2, NFKBIB, NME1, NOP2, NOP58, NPLOC4, NPM1, NR3C1, NR4A3, NSA2, NUCB1, NUDCD2, NUDT21, NUFIP2, NUP54, OAS2, ORMDL2, OSBPL11, OSBPL3, P4HB, PA2G4, PAF1, PARK7, PCBP1, PCNP, PDIA3, PDIA5, PDS5A, PDXDC1, PFDN6, PFKL, PGAM1, PGM2, PHACTR2, PHB2, PHF3, PIKFYVE, PKM, PLBD2, PLEKHA1, PLK1, PML, POGZ, POLR1F, POLR2H, POM121C, PPAT, PPCS, PPIA, PPIB, PPP1R10, PRDX1, PREB, PRKAR2A, PRMT1, PRNP, PRPF19, PRPF31, PRPF38A, PRPF38B, PRPF4, PRPF40A, PRPF6, PRRC1, PSMA3, PSMA7, PSMB8, PSMD9, PSME2, PSME3, PTPN22, PTRH2, PUF60, QARS1, RAB18, RAB1A, RAB2A, RAB35, RAB9A, RABGEF1, RAD23B, RAN, RANBP3, RAP1A, RASSF5, RBBP4, RBM14, RBM15, RBM25, RBM26, RBM3, RBM39, RBM4, RBM8A, RBPJ, RCC2, RER1, RFC3, RGCC, RHOH, RIC1, RIOK1, RNASEH2C, RNMT, ROMO1, RPL14, RPL26, RPL27, RPL30, RPLP0, RPS16, RPS19, RPS21, RPS25, RPS26, RPSA, RRP12, RSL24D1, RTF2, SAFB, SAFB2, SAMSN1, SAR1A, SBDS, SCAF1, SCAF4, SCAF8, SDF2L1, SEC22B, SEC23IP, SEC24B, SEC61B, SERPINB9, SET, SF3A3, SF3B3, SF3B4, SF3B6, SFPQ, SH3GL1, SKP1, SLC16A3, SLC25A5, SLC2A1, SLC7A5, SMAP1, SMAP2, SMC1A, SMC4, SMCHD1, SNRNP40, SNRPB, SNRPF, SNW1, SNX9, SOD2, SP110, SPARC, SPCS3, SPTY2D1, SREK1, SRM, SRP14, SRP72, SRP9, SRSF1, SRSF5, SSR3, SSR4, STAM, STAT4, STAU2, STIP1, STK3, STK4, STOML2, STRBP, STRN, STT3A, SUB1, SUPT16H, SYNCRIP, TANK, TAP1, TAP2, TARS1, TBK1, TBL1XR1, TCERG1, TCP1, TERF2IP, TFAM, THRAP3, TIGAR, TIMM13, TIMM23, TIMM9, TKT, TM9SF2, TM9SF3, TMBIM6, TMED3, TNFAIP8, TNIP1, TNPO1, TOMM34, TOMM70, TOP2A, TPI1, TRAF6, TRIM56, TRIP12, TRMT10C, TRMT112, TSFM, TTC1, TUBA4A, TUBB4B, TUBGCP2, TWF2, TXNDC12, UBAP2L, UBE2L6, UBE2V2, UBXN4, UFD1, UGP2, UPF1, UQCR10, UQCRC1, USP19, USP9X, UTP18, VAPA, VBP1, VDAC1, VIM, XRCC6, XRN1, XRN2, YARS1, YKT6, YWHAH, ZC3H13, ZFR, ZNF22, ZNF593, ZNF787

Column: Table_1.xlsx-Diff_USvA_-1-Gene
Caption: Bicellular_MAIT  Click here for additional data file
Genes (5): ARHGDIB, CDK1, FLI1, RPN2, SUN2

Column: Table_1.xlsx-P_USvI_1_3-Gene
Caption: Bicellular_MAIT  Click here for additional data file
Genes (59): ABCB1, ADAM10, AK3, AKAP8, APRT, AZGP1, CDC37, COG7, CSE1L, DDX41, DNAJA1, DNAJB12, EIF4A3, ELF2, ERAP2, FOSL2, GATAD2A, GBP4, GDI2, GSK3B, GSTK1, HDAC1, HLA-E, HMGB1, HSPA8, IFIT1, IGF2BP2, KDM3A, KDM3B, MAN2B1, METAP2, MIF, MVP, NDUFA10, NOP14, PFDN5, PPP6C, PRC1, PUS7L, PWP2, RAB11FIP1, RPS6, S100A4, SCAMP2, SEL1L, SENP1, SMARCD2, SPTLC1, SREK1, STK17B, SYVN1, TBX21, TGM3, THOC1, TNS3, TXNDC12, TXNDC5, TXNL4A, UBQLN1

Column: Table_1.xlsx-Diff_USvI_1-Gene
Caption: Bicellular_MAIT  Click here for additional data file
Genes (11): AKAP8, APRT, DNAJB12, ERAP2, GBP4, GSK3B, KDM3B, PUS7L, SCAMP2, SYVN1, TXNDC12

Column: Table_1.xlsx-Diff_USvI_-1-Gene
Caption: Bicellular_MAIT  Click here for additional data file
Genes (11): ADAM10, AK3, COG7, CSE1L, IGF2BP2, KDM3A, MIF, NOP14, RAB11FIP1, THOC1, TXNL4A

Column: Table_3.xlsx-Sheet_1-Gene
Caption: Monocellular_MAIT  Click here for additional data file
Genes (1620): AAK1, AAMP, AAR2, AARS1, ABCD3, ABCF1, ABCF2, ABCF3, ABHD16A, ACAP2, ACIN1, ACLY, ACO1, ACO2, ACP1, ACSL3, ACTB, ACTC1, ACTN1, ACTN4, ACTR2, ACTR3, ADAM10, ADAM17, ADAR, AGO2, AGPS, AHCTF1, AHCY, AHCYL2, AHNAK, AHSA1, AK2, AK3, AKAP8L, ALB, ALCAM, ALDH18A1, ALDH2, ALDH9A1, ALDOA, ALDOC, ALYREF, ANAPC7, ANKFY1, ANKHD1, ANKLE2, ANKRD17, ANLN, ANP32A, ANP32B, ANXA1, ANXA11, ANXA2, ANXA4, ANXA5, ANXA6, ANXA7, AP1B1, AP2B1, AP3B1, APEX1, API5, APLP2, APMAP, APOBR, APOE, APOOL, APP, AQR, ARCN1, ARF3, ARF4, ARFGAP3, ARG1, ARHGAP25, ARHGAP35, ARHGAP45, ARHGDIA, ARHGDIB, ARHGEF1, ARHGEF2, ARID1A, ARID2, ARID3A, ARIH1, ARK2N, ARL1, ARL6IP4, ARL8B, ARMCX3, ARNT, ARPC2, ARPC3, ARPC4, ARPC5, ARPC5L, ASF1A, ASNS, ATAD1, ATG3, ATG4B, ATIC, ATM, ATOX1, ATP13A1, ATP1A1, ATP1B3, ATP2A2, ATP5F1A, ATP5F1B, ATP5F1D, ATP5MK, ATP6V0D1, ATP6V1A, ATP6V1B2, ATP6V1E1, ATP6V1G1, ATXN10, ATXN2L, AZGP1, B2M, BAG2, BAG3, BAG5, BAG6, BAX, BAZ2A, BCAP31, BCAR1, BCAS2, BCCIP, BCL9L, BET1L, BFSP2, BID, BIVM-ERCC5, BLMH, BLVRA, BMS1, BPNT1, BRD2, BRD4, BST2, BUB3, BUD31, BYSL, BZW1, C3orf38, CA2, CACYBP, CALCOCO2, CALM2, CALML3, CALML5, CALR, CALU, CAMK4, CAND1, CANX, CAP1, CAPG, CAPN2, CAPN7, CAPNS1, CAPRIN1, CAPZA1, CAPZA2, CAPZB, CARS1, CASP14, CAT, CBFB, CBL, CBR3, CBX3, CBX5, CCAR1, CCDC171, CCDC47, CCNDBP1, CCNK, CCPG1, CCT2, CCT3, CCT4, CCT5, CCT6A, CCT7, CCT8, CD2BP2, CD44, CDC16, CDC37, CDC40, CDC42, CDC50A, CDC5L, CDC73, CDK1, CDK11A, CDK2, CDK6, CDKN1B, CDSN, CENPF, CEP170, CEP350, CERT1, CES1, CFL1, CGGBP1, CHAMP1, CHCHD2, CHCHD3, CHD4, CHD8, CHI3L1, CHMP4B, CHMP5, CHMP6, CKAP2, CKAP4, CKAP5, CKB, CLASP1, CLASP2, CLEC11A, CLIC1, CLIC4, CLINT1, CLIP1, CLNS1A, CLPTM1, CLPX, CLTA, CLTC, CLU, CMPK1, CNBP, CNN2, CNOT1, CNOT7, CNOT9, CNP, CNPY2, CNPY3, COA6, COLGALT1, COMMD3-BMI1, COMMD5, COMT, COPA, COPB1, COPB2, COPE, COPG1, COPS2, COPS3, COPS8, COPZ1, CORO1A, CORO1C, COTL1, COX4I1, COX5B, COX6B1, CPA4, CPD, CPNE1, CPNE3, CPOX, CPSF2, CPSF6, CPSF7, CRKL, CS, CSDE1, CSE1L, CSK, CSNK2A1, CSNK2B, CSRP1, CST3, CST6, CSTA, CSTB, CSTF1, CTNNA1, CTPS1, CTR9, CTSA, CTSB, CTSD, CTSG, CTSS, CTTN, CUL1, CUL2, CUL3, CUL4A, CUL4B, CUL5, CUX1, CYB5A, CYB5B, CYB5R3, CYC1, CYCS, CYTIP, DACH1, DAD1, DARS1, DBI, DBN1, DBNL, DCAF13, DCAF7, DCD, DCP1A, DDA1, DDB1, DDOST, DDT, DDX1, DDX17, DDX18, DDX19A, DDX21, DDX23, DDX24, DDX27, DDX39A, DDX39B, DDX3X, DDX42, DDX46, DDX5, DDX56, DDX6, DEK, DFFA, DHPS, DHX15, DHX16, DHX29, DHX30, DHX36, DHX8, DHX9, DIABLO, DIDO1, DIS3, DKC1, DLD, DLST, DMKN, DNAAF5, DNAJA2, DNAJA4, DNAJB1, DNAJB11, DNAJB4, DNAJB6, DNAJB9, DNAJC11, DNAJC21, DNAJC3, DNAJC7, DNAJC9, DNM1L, DNM2, DNMT1, DNTTIP2, DOCK8, DOK3, DPM1, DPP3, DPP7, DPYSL2, DRG1, DSC1, DSG1, DSP, DSTN, DTYMK, DUT, DYNC1H1, DYNC1I2, DYNLL1, DYRK1A, EBNA1BP2, ECH1, EDC3, EDC4, EDEM3, EEF1A1, EEF1B2, EEF1D, EEF1G, EEF2, EFHD2, EFTUD2, EHD1, EIF1AX, EIF2B1, EIF2S1, EIF2S2, EIF2S3, EIF3A, EIF3B, EIF3C, EIF3D, EIF3H, EIF3I, EIF3J, EIF3K, EIF3L, EIF4A1, EIF4A2, EIF4A3, EIF4B, EIF4E, EIF4ENIF1, EIF4G1, EIF4G2, EIF4G3, EIF4H, EIF5, EIF5A, EIF5B, EIF6, ELAVL1, ELF1, ELOB, ELOC, ELP1, EMC1, EMC2, EMD, ENO1, ENO2, EPB41, EPB41L2, EPHX1, EPS15L1, ERC1, ERGIC3, ERH, ERO1A, ERO1B, ERP29, ERP44, ESD, ESF1, ESYT1, ETF1, ETFA, ETFB, EWSR1, EXOSC1, EZR, FABP3, FABP5, FAF1, FAM107B, FAM177A1, FAM50A, FAR1, FARSA, FARSB, FASN, FASTKD2, FASTKD4, FBL, FBRS, FBXO30, FDFT1, FDPS, FEN1, FERMT3, FGD3, FH, FHOD1, FKBP1A, FKBP2, FKBP4, FKBP5, FKBP8, FLII, FLNA, FLNB, FLNC, FMR1, FNBP1, FNDC3B, FOSL2, FOXO3, FSCN1, FTO, FUBP1, FUS, FXR1, G3BP1, G3BP2, G6PD, GABARAPL2, GALNT1, GANAB, GAPDH, GARS1, GART, GATAD2A, GATAD2B, GBE1, GBF1, GCLM, GDI1, GDI2, GET3, GFM1, GFPT1, GFPT2, GGCT, GIGYF2, GLA, GLB1, GLG1, GLIPR2, GLO1, GLOD4, GLRX3, GLRX5, GLS, GLUD1, GLUL, GLYR1, GMFB, GMFG, GMPS, GNA13, GNAI2, GNAI3, GNAS, GNB1, GNB2, GNS, GOLGA3, GOLGB1, GOLM1, GOLM2, GOLPH3, GOLPH3L, GORASP2, GOSR1, GOT2, GPALPP1, GPI, GPX4, GRB2, GRHPR, GRIPAP1, GRK2, GRPEL1, GSDMA, GSN, GSPT1, GSR, GSTK1, GSTM3, GSTM4, GSTO1, GSTP1, GTF2B, GTF2F1, GTF2I, GTPBP1, GTPBP4, GTSF1, GZMK, H1-10, H1-3, H1-5, H2AZ2, H2BC17, H2BC18, H3-7, H4C1, HADHA, HADHB, HARS1, HAT1, HAUS6, HAX1, HBB, HBS1L, HCFC1, HCLS1, HDGF, HDLBP, HEBP1, HEBP2, HECTD1, HELZ2, HEXA, HEXIM1, HGS, HIBCH, HLA-A, HLA-B, HLA-C, HLA-DRA, HLA-DRB5, HLA-E, HLA-G, HM13, HMGB1, HMGB2, HMGB3, HMGCS1, HMOX1, HMOX2, HNRNPA0, HNRNPA1, HNRNPA2B1, HNRNPA3, HNRNPAB, HNRNPC, HNRNPD, HNRNPDL, HNRNPF, HNRNPH1, HNRNPH2, HNRNPH3, HNRNPK, HNRNPL, HNRNPM, HNRNPR, HNRNPU, HNRNPUL1, HNRNPUL2, HOOK3, HP1BP3, HSD17B10, HSD17B12, HSD17B4, HSP90AA1, HSP90AB1, HSP90B1, HSPA13, HSPA14, HSPA1A, HSPA1L, HSPA2, HSPA4, HSPA4L, HSPA5, HSPA6, HSPA8, HSPA9, HSPB1, HSPD1, HSPE1, HSPE1-MOB4, HSPH1, HTATIP2, HTATSF1, HUWE1, HYOU1, IARS1, IDH3A, IER3IP1, IFIT1, IFIT3, IGBP1, IGF2BP2, IGF2R, IK, IKZF1, IL17RA, IL36G, ILF2, ILF3, IMMT, INPP5D, IPO5, IPO7, IQGAP1, IREB2, IRF2BP2, IRGQ, IRS2, IST1, ITGB1, ITGB2, JAK1, JAML, JCHAIN, JUN, JUP, KANK2, KARS1, KCNQ2, KHSRP, KIF11, KIF23, KIF2C, KIF5B, KIF7, KIFC1, KLHL15, KPNA1, KPNA3, KPNA6, KPRP, KRR1, KRT1, KRT10, KRT18, KRT19, KRT3, KRT78, KRT80, KRT9, KTN1, LACTB, LAMC1, LAMTOR5, LANCL1, LANCL2, LAP3, LARP1, LARP4, LARP4B, LARS1, LASP1, LCN1, LCP1, LDHA, LDHB, LEMD2, LGALS1, LGALS7, LGALS8, LIMS1, LMAN1, LMAN2, LMAN2L, LMNA, LMNB1, LMNB2, LONP1, LONP2, LPP, LRPPRC, LRRC41, LRRFIP1, LSG1, LSM14A, LTF, LUC7L2, LUC7L3, LUZP1, LYN, LYZ, M6PR, MACROH2A1, MAK16, MANF, MAP1B, MAP1S, MAP4, MAPK1, MAPRE1, MARS1, MAT2A, MAT2B, MATR3, MBD2, MBNL2, MBOAT7, MCM2, MCM3, MCM4, MCM5, MCM6, MCM7, MDH1, MDH2, ME1, MECP2, MEMO1, MEPCE, MESD, METAP1, MFAP1, MFN2, MGAT1, MGST1, MIA2, MIA3, MICAL1, MIF, MINPP1, MKI67, MLEC, MNDA, MOB1A, MORF4L1, MORF4L2, MPG, MRC2, MRPL46, MRTO4, MSN, MTA2, MTDH, MTHFD1, MTPN, MTREX, MUCL1, MYDGF, MYH9, MYL12A, MYL6, MYO6, N4BP1, NAA10, NAA15, NAA50, NAB2, NACA, NAP1L1, NAPA, NARS1, NASP, NCAPG, NCBP2, NCCRP1, NCK1, NCLN, NCOA3, NCOA5, NDC80, NDRG1, NDUFA10, NDUFAB1, NDUFAF3, NDUFS1, NDUFS8, NDUFV1, NECAP2, NEDD8-MDP1, NEK9, NES, NF2, NFKB1, NHERF1, NIBAN1, NKAPL, NKRF, NMD3, NME1, NOL8, NOMO3, NONO, NOP14, NOP58, NPEPPS, NPLOC4, NPM1, NQO1, NRDC, NSF, NSFL1C, NSUN2, NUCB1, NUCLEOLIN, NUDC, NUDCD2, NUDCD3, NUDT21, NUDT3, NUDT4, NUF2, NUFIP2, NUMA1, NUP107, NUP153, NUP155, NUP205, NUP210, NUP50, NUP62, NUP98, NUSAP1, NXF1, OAT, OCIAD1, OGA, OGFOD1, OLA1, OPA1, OS9, OSBP, OTUB1, OXSR1, P3H1, P4HA1, P4HB, PA2G4, PABPC1, PABPC4, PABPN1, PACSIN2, PAFAH1B1, PAICS, PAK2, PARK7, PARN, PARP1, PARP14, PBDC1, PBK, PBXIP1, PCBP1, PCBP2, PCCA, PCDHGC4, PCID2, PCM1, PCNA, PCNP, PCYT1A, PDAP1, PDCD10, PDCD4, PDCD6IP, PDCL3, PDIA3, PDIA4, PDIA5, PDIA6, PDLIM1, PDS5A, PDS5B, PDXDC1, PEA15, PEBP1, PECAM1, PELO, PEX11B, PEX19, PFDN1, PFDN4, PFDN6, PFKP, PFN1, PGAM1, PGD, PGK1, PGM2, PGP, PGRMC2, PHB2, PHF3, PHGDH, PHIP, PHPT1, PIAS1, PIAS4, PIN1, PIN4, PIP, PIP4K2A, PITHD1, PITPNA, PITPNB, PITRM1, PKP1, PLAA, PLAUR, PLCG2, PLD3, PLD4, PLEC, PLEK, PLIN2, PLIN3, PLOD1, PLOD3, PLXNB2, PML, PNN, PNP, POF1B, POLDIP3, POLR1F, POM121, POR, PPA1, PPA2, PPCS, PPIA, PPIB, PPID, PPIE, PPIF, PPIL3, PPIL4, PPL, PPM1A, PPP1CA, PPP1CB, PPP1CC, PPP1R10, PPP1R12A, PPP1R27, PPP1R8, PPP1R9B, PPP2CB, PPP2R1A, PPP2R2A, PPP2R5C, PPP3R1, PPP4R2, PPP5C, PPP6R3, PRC1, PRDX1, PRDX2, PRDX6, PREPL, PRKAR1A, PRKCD, PRKCSH, PRKDC, PRMT1, PRP4K, PRPF3, PRPF38A, PRPF38B, PRPF4, PRPF40A, PRPF6, PRPF8, PRRC1, PRRC2A, PRRC2C, PRSS12, PRSS2, PSAP, PSAT1, PSIP1, PSMA1, PSMA3, PSMA4, PSMA5, PSMA6, PSMA7, PSMB1, PSMB2, PSMB6, PSMB8, PSMC1, PSMC2, PSMC3, PSMC4, PSMC5, PSMC6, PSMD1, PSMD12, PSMD13, PSMD2, PSMD3, PSMD4, PSMD6, PSMD8, PSMD9, PSME1, PSME2, PSME3, PSME3IP1, PSPC1, PTGES3, PTGR1, PTPA, PTPN1, PTPN11, PTPN12, PTPN6, PTPRC, PUF60, PUM1, PURA, PYCARD, PYGL, PYM1, QARS1, QKI, RAB10, RAB11B, RAB11FIP1, RAB13, RAB14, RAB18, RAB1A, RAB20, RAB21, RAB2A, RAB31, RAB3GAP1, RAB3GAP2, RAB5C, RAB6A, RAB7A, RACGAP1, RACK1, RAD21, RAD23B, RALA, RAN, RANBP1, RANBP2, RANBP3, RANGAP1, RAP1B, RAP1GDS1, RARS1, RASA3, RASAL3, RAVER1, RB1, RB1CC1, RBBP4, RBBP5, RBBP6, RBBP7, RBM10, RBM12, RBM14, RBM15, RBM22, RBM26, RBM27, RBM34, RBM39, RBM4, RBM4B, RBM5, RBM8A, RBMX, RCC1, RCC2, RCN1, RELA, RELB, RER1, RHOA, RHOG, RIOK2, RLF, RNASE2, RNASE7, RNASEH2A, RNASET2, RNF114, RNF40, RNH1, RNMT, RNPS1, RO60, RPA1, RPAP3, RPL10A, RPL12, RPL13, RPL13A, RPL14, RPL15, RPL17, RPL18, RPL18A, RPL19, RPL23A, RPL27, RPL3, RPL30, RPL31, RPL32, RPL34, RPL36, RPL4, RPL5, RPL6, RPL7, RPL7A, RPLP0, RPLP2, RPN2, RPRD1B, RPRD2, RPS10, RPS11, RPS14, RPS18, RPS19, RPS2, RPS21, RPS28, RPS3, RPS3A, RPS4X, RPS6, RPS6KA1, RPS6KA3, RPS8, RPSA, RRAGA, RRAGC, RRBP1, RRP1B, RSF1, RSL1D1, RSL24D1, RSRC2, RTCB, RTF2, RUFY1, RUVBL1, RUVBL2, S100A10, S100A11, S100A4, S100A7, S100A8, S100P, SAE1, SAFB, SAFB2, SAMHD1, SAP30BP, SAR1A, SARS1, SART1, SART3, SBNO1, SBSN, SCAF11, SCAF4, SCAF8, SCP2, SCYL2, SDCBP, SDE2, SDF2L1, SDF4, SDHA, SEC13, SEC16A, SEC22B, SEC23B, SEC23IP, SEC24A, SEC24C, SEC24D, SEC31A, SEC61A1, SEC61B, SEC62, SEC63, SEPHS1, SEPTIN11, SEPTIN2, SEPTIN6, SEPTIN7, SEPTIN9, SERBP1, SERPINB12, SERPINB3, SERPINB4, SERPINH1, SETSIP, SF1, SF3A1, SF3B1, SF3B2, SF3B3, SF3B4, SFN, SFPQ, SGTA, SH3GL1, SHCBP1, SHMT2, SIN3A, SKP1, SLC16A1, SLC1A5, SLC25A1, SLC25A24, SLC25A3, SLC30A1, SLC38A2, SLC39A14, SLC39A7, SLC3A2, SLC7A5, SLFN11, SLU7, SMAD2, SMARCA2, SMARCA4, SMARCA5, SMARCC1, SMARCE1, SMC1A, SMC2, SMC3, SMCHD1, SMG8, SMN2, SMU1, SNAP23, SNAP29, SND1, SNF8, SNRNP200, SNRNP70, SNRPA, SNRPA1, SNRPC, SNRPD3, SNU13, SNW1, SNX1, SNX2, SNX4, SNX6, SON, SP100, SPAG5, SPART, SPCS1, SPCS3, SPOCK2, SPTAN1, SPTBN1, SPTLC1, SQSTM1, SRFBP1, SRP14, SRP54, SRP68, SRP72, SRP9, SRPK1, SRPRA, SRPRB, SRRM2, SRRT, SRSF1, SRSF2, SRSF3, SRSF5, SRSF9, SSB, SSBP1, SSR1, SSR3, SSR4, SSRP1, SSU72, ST13, STAT1, STAT3, STAU1, STEEP1, STIP1, STK10, STK24, STK4, STMN1, STOML2, STRAP, STRN, STT3B, SUB1, SUCLA2, SUCLG2, SUGP1, SUGT1, SUMO1, SUMO2, SUN1, SUN2, SUPT16H, SUPT5H, SUPT6H, SUPV3L1, SYF2, SYNCRIP, TACC1, TACC3, TAGLN2, TALDO1, TAOK1, TAP1, TAP2, TARDBP, TARS1, TAX1BP1, TBCA, TBCB, TBK1, TBL1XR1, TCEA1, TCERG1, TCF7L2, TCP1, TECR, TERF2IP, TFAM, TFG, TFRC, TGFB1, TGM1, TGM3, THRAP3, TIAL1, TIMM44, TJAP1, TK1, TKT, TKTL1, TLN1, TM9SF2, TMED10, TMED2, TMED4, TMED9, TMF1, TMOD3, TMPO, TMSB4X, TMX1, TMX3, TNFAIP3, TNPO1, TOMM20, TOMM22, TOMM34, TOMM40, TOMM70, TOP1, TOP2A, TOP2B, TOR1AIP1, TP53BP1, TPD52L2, TPM3, TPP1, TPP2, TPR, TPT1, TPX2, TRA2A, TRAP1, TRB, TRIM11, TRIM22, TRIM25, TRIM28, TRIM4, TRMT112, TRMT1L, TSFM, TSG101, TSNAX, TSPYL1, TTC1, TUBA4A, TUBB, TUBB4B, TUBB6, TUFM, TXLNA, TXN, TXNDC12, TXNDC17, TXNDC5, TXNDC9, TXNL1, TXNRD1, TYMS, U2SURP, UBA1, UBA2, UBA6, UBAP2L, UBC, UBE2D2, UBE2I, UBE2J1, UBE2K, UBE2L3, UBE2M, UBE2N, UBE2O, UBE2R2, UBE2S, UBE2V1, UBE2V2, UBE3A, UBFD1, UBL5, UBR2, UBR4, UBR5, UBR7, UBTF, UBXN1, UBXN4, UCHL3, UCHL5, UFC1, UFL1, UGDH, UGGT1, UHRF1, UNC45A, UPF1, UPF3B, UQCRB, UQCRC1, UQCRC2, UQCRFS1, URGCP, USF1, USO1, USP10, USP14, USP15, USP19, USP33, USP47, USP7, UTP14A, UTRN, VAMP2, VAMP8, VAPA, VAPB, VARS1, VASP, VAT1, VAV2, VBP1, VCL, VCP, VCPIP1, VDAC1, VDAC2, VDAC3, VIM, VPS13C, VPS26A, VPS28, VPS29, VPS35, VTA1, WARS1, WAS, WBP11, WBP2, WDR1, WDR12, WDR26, WDR46, WDR48, WIZ, WNK1, WTAP, XAB2, XPO5, XRCC5, XRCC6, XRN1, YARS1, YBX1, YBX3, YES1, YKT6, YLPM1, YTHDF2, YTHDF3, YWHAB, YWHAE, YWHAG, YWHAH, YWHAQ, YWHAZ, YY1, YY1AP1, ZC3H11A, ZC3H14, ZC3H15, ZC3HAV1, ZCCHC3, ZFAND3, ZFR, ZFX, ZMAT2, ZMPSTE24, ZNF148, ZNF207, ZNF638, ZNF654, ZNFX1, ZYX
